Paper: PMC11333669
Source: Rummagene, which extracts columns of genes from supplementary tables. Genes are given as human symbols even where the study used another organism, and not in the table's order.

Column: 40792_2024_Article_1978.nxml-Table_1-Gene
Genes (9): TP53, CCND1, RAC1, FANCI, RICTOR, NOTCH1, FANCG, PIK3CA, CDKN2A

Column: 40792_2024_1978_MOESM1_ESM.xlsx-Supplementary_Table1-Supplementary_Table_1
Genes (145): SPATA31F1, PLA2G4E, MT-ND3, ESR2, EXOC3L4, XPO6, ABCA8, TTYH2, BRCA1, COL1A2, WDR11, OR1B1, MT-ND1, EGFLAM, PRRC2C, DNAH11, FAT1, PNLIPRP2, UGGT1, PIKFYVE, SCMH1, ENOPH1, ZNF347, CHD9, MROH2B, ADGRB3, EFCC1, MUC16, PLXNA2, DDR1, SLCO4A1, MT-ATP6, URB2, PTPRC, CUL7, PTK2, LGR6, LTBP1, PARP14, PTPRU, OR1S2, TDRKH, DIP2B, PACS2, HIF3A, ABCC3, GPRASP3, RPRD2, MT-ND5, CFAP47, UTRN, KRT4, HGS, ZDHHC18, KCNQ2, FCRL5, CD5L, SLC29A1, CNKSR2, ZNF804B, DDN, OR13J1, EP400, PIEZO1, IL4I1, MACF1, CCNK, BPIFB1, IBTK, ABCC10, PPARD, CPN2, ZNF549, GAK, HLA-DRB5, BCL11B, IFT43, TP53, PELI2, ADH6, FAT2, KRTAP10-5, OR5F1, KMT2D, CACNA1C, BDP1, COBLL1, HUWE1, CDKN2A, GNPAT, NOTCH1, ARL3, MDC1, CIT, KIF5A, RAC1, HEG1, OSBP, OR5B3, ZNF385A, BLNK, RNF186, DPYSL5, AJUBA, FAM120C, NNT, ABCA2, PLCG1, PITX1, SLCO1A2, FAM193B, ZCCHC14, NHS, GPRC6A, SYT9, VPS33B, ZSWIM2, ROBO2, RHPN1, ZNF442, ANP32B, NACAD, SLC4A4, FAM135A, TTN, OR1L1, LHX4, CFAP44, RNF180, OR10G6, STXBP5L, STX11, IL11RA, MED23, AGGF1, EEA1, LATS1, FAM47C, PFKL, SERPINE2, MTNR1A, VPS13A, DXO, ICAM5, NDST3
